Paper: PMC6546744 (part 3 of 11)
Gene lists read by software from the paper's tables and supplementary files (Rummagene). Names were converted to human gene symbols, whatever the organism studied; row order is not kept.

Column: 41467_2019_10307_MOESM8_ESM.xlsx-D458D3_indel-Unnamed_229
Caption: BET-bromodomain containing genes, rescue genes, or their associated pathways (Supplementary Data Files 6 and **7**)  Supplementary Data 7
Genes (276): GOLPH3, NVL, RALGAPB, PDE4DIP, PTGR1, RGPD1, UCN3, DDX42, HFE, HDAC9, WHR1, ELL, RNF213, EXOC4, SEPTIN7, AP1B1, ETFDH, FCHO1, MAPK8, POLR3B, SNX20, KRTAP4-3, FMN1, VAV1, RASAL1, DLGAP1, TNKS, FDX1, CD247, SLC26A8, CIB4, ANKRD36C, ZNF764, HSPBP1, MX1, STXBP5L, THADA, ADAMTSL1, GEMIN2, HP1BP3, NLN, TBX2, MESP2, ALDH1L2, MYLK, ANKRD11, RPRD2, COL6A5, FRG1, FAR2, FBXW12, AGXT, RAB1A, NPLOC4, ZYG11B, SOX8, OTUD7B, STX5, RELN, BIN2, SPATS1, SH2D7, NTRK3, BDH1, ANKRD29, SNX15, ASCC3, SAP30BP, EVI5, LARS1, RPH3AL, NDUFS1, LPIN1, GALM, GULP1, KPNA7, CHUK, GAB2, ERAP1, GOLGA6L6, IPO11, RUMY3, CAP2, NRXN1, TOX, NLRP12, IP6K2, SLC9B1, ATXN1, KRTAP9-1, NPAS3, FOXK1, APPBP2, SCARB1, NIPSNAP2, SFXN1, COL4A3, DCLK1, HAUS3, KIAA1549, DGKA, MUC19, VPS51, CUBN, STX17, CREB3L3, BCL7A, UBA6, ECT2, CHIC2, NINL, PKNOX1, FOCAD, NFASC, DLL3, CCDC88C, SYT1, MEIOB, POTEF, CLTCL1, SP2, AP2A1, RSAD1, MYO7A, CACNB2, PPP1R14D, FASTKD2, TMEM120B, EMSY, AFG3L2, NUTM2F, MYCBPAP, MSH4, SUPT16H, VPS13A, ORC4, TM4SF19, LHPP, CARD8, CDK11B, DNAJC11, RGPD3, IL40, ANKLE1, ALDH9A1, HYKK, MCM9, CDH20, WWOX, TAFA2, FOXK2, APBB3, MYO16, CLCN3, CLDN14, MAPT, ICAM5, FAM184A, SLC51A, RGPD8, STX3, DEMA1, TUT1, RASA4B, AP1S3, GFPT1, NHSL2, LIN28B, TAOK1, PCNT, AHCTF1, CABIN1, CNPY3, C8orf76, CCDC57, MICALL2, QTRT2, AKAP9, ABCC4, CNGB1, NBR1, PRRC2C, GMEB1, ADAMTS3, CA1, NCAPD2, SAG, KCTD15, ANKRD27, KMT2C, VPS4B, TLR9, THG1L, IMP3, DCTN3, SLC38A9, NEB, NEFH, ARGFX, CWF19L2, SDK2, CAPZA1, ZNFX1, PPP2R2C, PDPN, TMEM144, CSNK1E, KLHL8, DNAAF4, SOS1, MMP2, SGTB, KIF3C, SHANK1, DLG2, IRAK1BP1, DBF4B, NBPF10, TMPRSS15, NOP2, FARP2, SRSF3, SIPA1L1, PGLYRP4, GINM1, DIS3, BIRC6, RNF185, CCDC86, POLE, COL4A2, DYNC2LI1, JUP, C2CD5, GAS2L2, WDFY3, ABLIM2, MARF1, SHC3, HDHD5, HFM1, RPS6KB1, PPL, DENND3, CFAP73, HOXB3, ZNF559, RBFOX3, TRIM37, PCCA, CEP112, SLC11A2, DOCK9, RNPC3, TNRC6C, WNK1, LILRA4, SDE2, PMF1, ERC1, ARHGAP44, AK7, RLIG1, TUBA3E, GATAD2B, KLHL29, P4HA1, SUPT6H, SLU7, FGFR4, IL11RA, DNM3, UTP20, VEPH1, DLG1, ZNF257

Column: 41467_2019_10307_MOESM8_ESM.xlsx-D458D3_indel-Unnamed_238
Caption: BET-bromodomain containing genes, rescue genes, or their associated pathways (Supplementary Data Files 6 and **7**)  Supplementary Data 7
Genes (74): TRIM37, ORC4, STX3, CNPY3, VPS13A, CCDC88C, SCARB1, KMT2C, SRSF3, CHUK, KRTAP9-1, SDE2, CDK11B, C2CD5, RPS6KB1, NBR1, ADAMTSL1, KLHL29, RGPD8, CUBN, CLTCL1, MEIOB, OTUD7B, P4HA1, ASCC3, TMPRSS15, ERC1, COL6A5, FAR2, HAUS3, AGXT, FAM184A, GINM1, CEP112, NLRP12, PDE4DIP, UBA6, EXOC4, FBXW12, NUTM2F, POTEF, FDX1, MAPK8, ICAM5, PCNT, FOCAD, BCL7A, DIS3, BDH1, STX5, AFG3L2, NLN, RPRD2, ATXN1, GFPT1, IL12RB1, CLDN14, TUT1, HFM1, SOS1, ANKLE1, VAV1, CD247, SEPTIN7, IP6K2, FASTKD2, JUP, DCLK1, HYKK, RALGAPB, ELL, SLC9B1, SLC11A2, PTGR1

Column: 41467_2019_10307_MOESM8_ESM.xlsx-D458D2_SNP-version_2_4
Caption: BET-bromodomain containing genes, rescue genes, or their associated pathways (Supplementary Data Files 6 and **7**)  Supplementary Data 7
Genes (150): ELF2, ZNFX1, TBC1D22B, AQP7, SLC5A9, CCKAR, AKNA, OBSCN, OR2T2, BOD1L1, PAK2, SEH1L, KATNB1, ETV4, TMIGD1, SPATA13, EPB41, SOAT1, DYRK4, MDN1, PCSK5, PREPL, UBE2E2, RNF17, AGAP6, FNBP4, ST8SIA2, SLC25A11, TRH, LIN52, BRPF3, TP53BP1, OR1L4, PI15, FABP12, TAS2R31, CLIP1, WDR1, STATH, ST8SIA3, KMT2C, B3GNT3, PTCD3, CCDC7, OR5H6, DCAF5, VAV1, IL18RAP, ATP6V0A2, AHNAK2, MLLT3, CEP89, PDS5A, ADAM7, ASPM, YIPF4, SRCIN1, RNF130, ATP8A2, EIF2S3B, ZNF85, SRL, NMS, NUP214, TAOK1, GLG1, CST9, NICN1, FBXO11, IL1RAP, TLE6, SLC39A12, FAM209A, DRD5, RGS22, PTPN22, SLC25A10, MEGF10, NUDT10, VPS41, NUTM2G, MYRF, LGALS4, KRTAP5-4, EPHA1, HAUS2, PAPPA2, TPTE, DMD, UGT2B15, SIDT1, RUFY2, MUC17, CYP2J2, PCMTD1, CYLC2, EDC4, AKAP17A, RANBP2, PLEKHG1, PRKCA, ABR, TRIOBP, SFTPB, CDC27, SLC28A3, PLCB3, CCL13, SPO11, BLTP1, CAMTA2, TNFRSF6B, LCE1A, GATA2, PBK, ZNF180, NAT8, CSPG4, TOP3A, MET, ACSM5, RIMBP2, MUC16, ARGLU1, TESPA1, CRY2, RGCC, SEMA5A, CYP2A6, CDK5RAP1, GRK2, STK38L, CD8B, SERINC2, TAS2R30, GMPR2, GKAP1, IL18R1, P2RY2, EXTL2, TENM1, COPS3, USPL1, ROS1, NLRP13, SH3KBP1, IFNL2, ZFHX3, TRAT1, PRAG1

Column: 41467_2019_10307_MOESM8_ESM.xlsx-D458D2_SNP-Unnamed_228
Caption: BET-bromodomain containing genes, rescue genes, or their associated pathways (Supplementary Data Files 6 and **7**)  Supplementary Data 7
Genes (125): PLEKHG1, ACSM5, SPATA13, PLCB3, NAT8, ATP6V0A2, RGCC, SLC25A10, CD8B, TENM1, FABP12, FNBP4, DYRK4, NUDT10, CSPG4, VPS41, CAMTA2, GKAP1, CST9, RNF17, MEGF10, AKAP17A, PDS5A, CYP2J2, MUC17, CRY2, DMD, ATP8A2, WDR1, KRTAP5-4, CDC27, TP53BP1, PCSK5, RNF130, OR5H6, ZFHX3, SLC39A12, ZNFX1, GATA2, SIDT1, DRD5, PCMTD1, SLC28A3, EPB41, STK38L, ZNG1C, MDN1, NMS, IFNL2, ASPM, SEMA5A, CYLC2, EXTL2, FAM209A, IL18R1, CCDC7, PI15, RANBP2, LGALS4, MET, KMT2C, TRAT1, CYP2A6, USPL1, IL1RAP, PAPPA2, ADAM7, AHNAK2, CCKAR, GRK2, RUFY2, TOP3A, TRIOBP, TESPA1, NICN1, MLLT3, OR2T2, FBXO11, AQP7, ARGLU1, TLE6, AGAP6, HAUS2, SPO11, EDC4, AKNA, OR1L4, EPHA1, PTCD3, IL18RAP, SOAT1, STATH, SLC25A11, PTPN22, YIPF4, SH3KBP1, NUTM2G, BRPF3, NUP214, MYRF, ST8SIA2, ELF2, UBE2E2, LIN52, CCL13, TBC1D22B, PBK, UGT2B15, BLTP1, KATNB1, ST8SIA3, SLC5A9, CLIP1, OBSCN, PREPL, LCE1A, SFTPB, SERINC2, CDK5RAP1, BOD1L1, COPS3, RGS22, NLRP13, ROS1, ABR

Column: 41467_2019_10307_MOESM8_ESM.xlsx-D458D2_SNP-Unnamed_229
Caption: BET-bromodomain containing genes, rescue genes, or their associated pathways (Supplementary Data Files 6 and **7**)  Supplementary Data 7
Genes (146): CST9, CYP2J2, RNF130, TRIOBP, EPHA1, CLIP1, DYRK4, ASPM, GRK2, BOD1L1, ELF2, FNBP4, SOAT1, SEMA5A, STATH, OBSCN, MYRF, TAS2R30, RIMBP2, ARGLU1, AHNAK2, OR5H6, FBXO11, PDS5A, RGS22, KMT2C, UBE2E2, MUC16, VAV1, TRH, ZFHX3, MET, PBK, TENM1, PRKCA, MLLT3, VPS41, NLRP13, CCKAR, TAOK1, ST8SIA3, CCDC7, BRPF3, GLG1, LCE1A, CAMTA2, KRTAP5-4, PTCD3, STK38L, EXTL2, NUDT10, IFNL2, FABP12, ATP6V0A2, NICN1, ACSM5, NUTM2G, SRL, DMD, ZNF180, COPS3, PLCB3, SERINC2, TAS2R31, PAPPA2, CEP89, B3GNT3, AGAP6, OR2T2, ETV4, MEGF10, CYLC2, SRCIN1, SH3KBP1, GATA2, TP53BP1, TBC1D22B, TESPA1, TLE6, LIN52, P2RY2, ZNFX1, YIPF4, RGCC, ZNF85, LGALS4, TMIGD1, AKAP17A, CD8B, USPL1, ST8SIA2, GKAP1, AQP7, SLC39A12, CDK5RAP1, MDN1, ROS1, SLC25A10, SEH1L, PTPN22, ADAM7, SFTPB, CCL13, PAK2, PLEKHG1, RUFY2, IL18RAP, KATNB1, PCSK5, CSPG4, NAT8, CDC27, OR1L4, ZNG1C, UGT2B15, RNF17, HAUS2, TPTE, SPO11, PCMTD1, ABR, IL18R1, TRAT1, EDC4, CYP2A6, PREPL, PI15, BLTP1, NUP214, WDR1, CRY2, SIDT1, FAM209A, ATP8A2, IL1RAP, SLC28A3, MUC17, RANBP2, DRD5, TOP3A, SPATA13, EPB41, NMS, SLC5A9, SLC25A11, AKNA

Column: 41467_2019_10307_MOESM8_ESM.xlsx-D458D2_SNP-Unnamed_238
Caption: BET-bromodomain containing genes, rescue genes, or their associated pathways (Supplementary Data Files 6 and **7**)  Supplementary Data 7
Genes (48): DMD, SFTPB, RNF17, CYP2A6, KMT2C, TESPA1, TBC1D22B, AHNAK2, CD8B, IFNL2, DCAF5, LIN52, TAS2R30, CCDC7, ST8SIA2, ZFHX3, NLRP13, SLC25A10, EPB41, ASPM, PTPN22, TRAT1, CEP89, TOP3A, PAPPA2, PRKCA, SERINC2, DRD5, CCL13, OR2T2, NUTM2G, SLC25A11, RGCC, CDK5RAP1, FAM209A, AGAP6, TMIGD1, USPL1, CLIP1, ST8SIA3, TAS2R31, VAV1, MYRF, OR1L4, AQP7, RANBP2, B3GNT3, TRIOBP

Column: 41467_2019_10307_MOESM8_ESM.xlsx-D458D2_SNP-Unnamed_273
Caption: BET-bromodomain containing genes, rescue genes, or their associated pathways (Supplementary Data Files 6 and **7**)  Supplementary Data 7
Genes (43): KRTAP5-4, MUC16, PLEKHG1, B3GNT3, RANBP2, PCMTD1, DCAF5, SLC39A12, DRD5, CYP2A6, RTEL1, PRKCA, ROS1, FBXO11, NLRP13, TESPA1, GLG1, TRAT1, TRIOBP, SPO11, CST9, STATH, GKAP1, MUC17, VAV1, CEP89, CYLC2, LIN52, ST8SIA3, TENM1, RGS22, BOD1L1, IL18R1, CDC27, NAT8, AKNA, BRPF3, NUP214, CLIP1, AHNAK2, TAS2R30, LCE1A, CSPG4

Column: 41467_2019_10307_MOESM8_ESM.xlsx-D458D2_SNP-Unnamed_324
Caption: BET-bromodomain containing genes, rescue genes, or their associated pathways (Supplementary Data Files 6 and **7**)  Supplementary Data 7
Genes (42): ST8SIA3, STATH, PCMTD1, MUC16, SLC39A12, DCAF5, LIN52, CST9, TESPA1, TRIOBP, BRPF3, NLRP13, CDC27, GKAP1, PRKCA, CYP2A6, RGS22, B3GNT3, CLIP1, GLG1, CYLC2, TAS2R30, CEP89, PLEKHG1, LCE1A, AKNA, ROS1, TENM1, RANBP2, CSPG4, FBXO11, VAV1, NUP214, IL18R1, SPO11, BOD1L1, MUC17, KRTAP5-4, AHNAK2, DRD5, TRAT1, NAT8

Column: 41467_2019_10307_MOESM8_ESM.xlsx-D458D2_indel-version_2_4
Caption: BET-bromodomain containing genes, rescue genes, or their associated pathways (Supplementary Data Files 6 and **7**)  Supplementary Data 7
Genes (49): RASGRP2, DNAAF3, TMC4, TMTC2, A2M, ELAVL3, ENOPH1, RIF1, LARP4, APBB3, SLC25A5, MYLK, C1orf141, ANKRD30BL, CHIC2, RBM6, GSTCD, PHIP, DGAT1, KDM3A, UGGT1, KBTBD12, APOBEC3C, ZNF382, CR1, PCM1, STX1A, SEC31A, TNN, CDC27, CXorf66, CD2BP2, BAZ2A, ADHFE1, DNAH17, UBA3, NKAP, NAV3, ITGAL, SRBD1, GATAD2B, CLNS1A, DLGAP5, PARP11, TLR9, NR3C1, EBLN2, NCOA4, DCBLD2

Column: 41467_2019_10307_MOESM8_ESM.xlsx-D458D2_indel-Unnamed_228
Caption: BET-bromodomain containing genes, rescue genes, or their associated pathways (Supplementary Data Files 6 and **7**)  Supplementary Data 7
Genes (43): KDM3A, CR1, DLGAP5, CHIC2, C1orf141, NR3C1, ZNF382, GSTCD, CD2BP2, ENOPH1, LARP4, KBTBD12, DCBLD2, PHIP, PARP11, A2M, DNAAF3, TMTC2, RBM6, NKAP, APBB3, RASGRP2, MYLK, EBLN2, GATAD2B, DNAH17, TNN, UBA3, ANKRD30BL, RIF1, TLR9, SRBD1, SEC31A, UGGT1, DGAT1, TMC4, CDC27, CXorf66, ADHFE1, SLC25A5, PCM1, STX1A, APOBEC3C

Column: 41467_2019_10307_MOESM8_ESM.xlsx-D458D2_indel-Unnamed_229
Caption: BET-bromodomain containing genes, rescue genes, or their associated pathways (Supplementary Data Files 6 and **7**)  Supplementary Data 7
Genes (48): CR1, APBB3, RBM6, ZNF382, DNAH17, SEC31A, APOBEC3C, DNAAF3, NKAP, DCBLD2, UGGT1, TMC4, CXorf66, ITGAL, MYLK, KDM3A, LARP4, GSTCD, C1orf141, PCM1, RASGRP2, CD2BP2, BAZ2A, ADHFE1, ELAVL3, SRBD1, NCOA4, CDC27, ENOPH1, DLGAP5, ANKRD30BL, DGAT1, STX1A, NR3C1, TLR9, PHIP, KBTBD12, GATAD2B, RIF1, A2M, TMTC2, SLC25A5, NAV3, PARP11, TNN, UBA3, EBLN2, CHIC2

Column: 41467_2019_10307_MOESM8_ESM.xlsx-D458D2_indel-Unnamed_238
Caption: BET-bromodomain containing genes, rescue genes, or their associated pathways (Supplementary Data Files 6 and **7**)  Supplementary Data 7
Genes (12): STX1A, KBTBD12, CLNS1A, ITGAL, WDR11, DNAH17, UGGT1, SLC25A5, PARP11, SEC31A, UBA3, DLGAP5

Column: 41467_2019_10307_MOESM8_ESM.xlsx-D458D1_SNP-version_2_4
Caption: BET-bromodomain containing genes, rescue genes, or their associated pathways (Supplementary Data Files 6 and **7**)  Supplementary Data 7
Genes (92): SLC6A18, DRD5, MAPK10, ATXN1, GCSAM, CREBBP, UGP2, MTCL3, BRSK2, HHIPL2, KCNAB1, CCDC150, PCDHGC5, PCMTD1, GLRA2, PCDHB10, FRRS1L, C1orf87, MLLT3, ZNF799, GMPR2, FCAMR, PRPF39, ACSM5, PAK2, ABCA10, MYO16, GUCY1B1, FSIP2, IFNL2, RNF17, SERINC2, OR4C3, BLTP1, TBC1D28, FRMPD3, KIF16B, FRG2B, CETP, RER1, PKHD1L1, SUPT20H, MADCAM1, CLIP1, FAM209A, INTS9, DPH2, TAS2R43, ZNF85, AQP7, SH3KBP1, GATA2, MYRF, ITGA7, OR2T2, BNC2, NASP, BRPF3, KMT2C, RSPH6A, TUBA3D, CARD11, ANKRD30B, PLS1, TAS2R19, IQCJ-SCHIP1, PDS5A, ZNF729, NLRP13, H2AC20, UBXN11, OR13C9, GOLGA8K, AHNAK2, CEP89, KRTAP5-10, FMNL1, HECTD3, PIKFYVE, KRT1, NBPF1, SYCP2L, CASP6, RNF212, KPNA4, PIWIL3, BAIAP2L1, TMIGD1, KRTAP5-4, PLEKHB2, ENTPD2, INSIG2

Column: 41467_2019_10307_MOESM8_ESM.xlsx-D458D1_SNP-Unnamed_228
Caption: BET-bromodomain containing genes, rescue genes, or their associated pathways (Supplementary Data Files 6 and **7**)  Supplementary Data 7
Genes (82): PKHD1L1, BRPF3, SUPT20H, H2AC20, ABCA10, FRRS1L, PDS5A, RER1, INSIG2, OR2T2, KRTAP5-4, PCMTD1, PIKFYVE, RNF212, FSIP2, CCDC150, SLC6A18, BAIAP2L1, DPH2, FRG2B, ATXN1, CLIP1, HECTD3, FAM209A, IFNL2, AHNAK2, ZNF729, MAPK10, ZNF799, RNF17, UGP2, TAS2R19, MLLT3, NLRP13, SYCP2L, SH3KBP1, FCAMR, TBC1D28, OR13C9, KRT1, C1orf87, KMT2C, PCDHGC5, PRPF39, HHIPL2, MADCAM1, DRD5, GATA2, MYO16, GLRA2, UBXN11, GUCY1B1, AQP7, CREBBP, KCNAB1, CASP6, GOLGA8K, INTS9, BLTP1, NBPF1, ANKRD30B, PCDHB10, MTCL3, SERINC2, NASP, PLEKHB2, TUBA3D, FRMPD3, ENTPD2, RSPH6A, KPNA4, KRTAP5-10, MYRF, CARD11, GCSAM, BRSK2, KIF16B, ACSM5, BNC2, PLS1, PIWIL3, CETP

Column: 41467_2019_10307_MOESM8_ESM.xlsx-D458D1_SNP-Unnamed_229
Caption: BET-bromodomain containing genes, rescue genes, or their associated pathways (Supplementary Data Files 6 and **7**)  Supplementary Data 7
Genes (91): PCMTD1, TUBA3D, RNF212, PIKFYVE, GLRA2, FRRS1L, ITGA7, ANKRD30B, UGP2, PCDHGC5, ZNF85, SUPT20H, KPNA4, GATA2, PIWIL3, PKHD1L1, NBPF1, MYO16, SLC6A18, NLRP13, KIF16B, HECTD3, OR2T2, TBC1D28, BRSK2, ZNF729, TAS2R43, KRT1, H2AC20, OR13C9, HHIPL2, BNC2, CLIP1, INTS9, ABCA10, KRTAP5-4, SYCP2L, PAK2, IFNL2, OR4C3, ACSM5, DRD5, PLEKHB2, ATXN1, C1orf87, CCDC150, BAIAP2L1, BRPF3, FRMPD3, PDS5A, UBXN11, RER1, KRTAP5-10, KCNAB1, FMNL1, CETP, CARD11, KMT2C, NASP, MAPK10, SERINC2, MTCL3, RNF17, PLS1, MYRF, ZNF799, TMIGD1, AQP7, PCDHB10, FSIP2, FAM209A, MADCAM1, ENTPD2, FRG2B, CASP6, INSIG2, AHNAK2, SH3KBP1, GCSAM, PRPF39, FCAMR, RSPH6A, GOLGA8K, GUCY1B1, DPH2, CEP89, BLTP1, PRSS2, MLLT3, TAS2R19, CREBBP

Column: 41467_2019_10307_MOESM8_ESM.xlsx-D458D1_SNP-Unnamed_238
Caption: BET-bromodomain containing genes, rescue genes, or their associated pathways (Supplementary Data Files 6 and **7**)  Supplementary Data 7
Genes (33): CLIP1, GLRA2, TARP, MTCL3, RNF17, UBXN11, HHIPL2, KIF16B, MYRF, CEP89, DRD5, IFNL2, SYCP2L, KMT2C, TMIGD1, ATXN1, CREBBP, MAPK10, NLRP13, FAM209A, AQP7, AHNAK2, SERINC2, UGP2, ENTPD2, OR2T2, RSPH6A, DPH2, PIKFYVE, ZNF799, GCSAM, FRRS1L, GUCY1B1

Column: 41467_2019_10307_MOESM8_ESM.xlsx-D458D1_SNP-Unnamed_273
Caption: BET-bromodomain containing genes, rescue genes, or their associated pathways (Supplementary Data Files 6 and **7**)  Supplementary Data 7
Genes (30): PCDHB10, TAS2R43, NASP, CEP89, ZNF799, ZNF729, RSPH6A, KRTAP5-4, NLRP13, FSIP2, OR13C9, FRG2B, UBXN11, TAS2R19, FMNL1, PCMTD1, H2AC20, MADCAM1, ENTPD2, C1orf87, CCDC150, DRD5, ATXN1, MTCL3, FCAMR, AHNAK2, KRT1, ANKRD30B, INSIG2, PCDHGC5

Column: 41467_2019_10307_MOESM8_ESM.xlsx-D458D1_SNP-Unnamed_324
Caption: BET-bromodomain containing genes, rescue genes, or their associated pathways (Supplementary Data Files 6 and **7**)  Supplementary Data 7
Genes (31): TAS2R19, KRT1, RSPH6A, FCAMR, ATXN1, CEP89, PCDHGC5, FMNL1, OR13C9, INSIG2, AHNAK2, MADCAM1, FRRS1L, TAS2R43, FRG2B, H2AC20, NASP, FSIP2, KRTAP5-4, NLRP13, DRD5, MTCL3, C1orf87, PCDHB10, ZNF729, ENTPD2, PCMTD1, UBXN11, CCDC150, ZNF799, ANKRD30B

Column: 41467_2019_10307_MOESM8_ESM.xlsx-D458D1_indel-version_2_4
Caption: BET-bromodomain containing genes, rescue genes, or their associated pathways (Supplementary Data Files 6 and **7**)  Supplementary Data 7
Genes (95): ETF1, TLR9, SENP2, MYH15, OTUD7B, PABPC1, PCMTD1, POTEB, ZNF778, PRIMPOL, MX1, MYO3B, GARIN1B, CDC27, CMPK2, USP32, TBX2, GMEB1, PNISR, CCDC9, NOX4, LAMB1, ATP9B, GDAP2, GATAD2B, UGGT2, CXorf66, ME1, EWSR1, DGAT1, MPHOSPH8, UBQLN1, DDB1, MYLK, MOCOS, WDFY1, ITSN1, CGA, CAMSAP2, RBM41, ZNF804A, KRTAP4-3, RNF145, ATXN1, DARS2, PAX6, DDX60, ZNFX1, ZBTB11, GULP1, UBXN7, DNAAF3, PKHD1L1, DAAM2, DCTN3, ATG12, BUB1B, GREB1, STXBP4, RFX1, ABCA8, RPL13A, GSPT1, ERAP1, MMP12, NABP1, RNF185, TBC1D4, PPP4R3B, DOCK1, SCAMP3, FANCD2, ARHGDIG, NBPF6, PDGFRB, CDADC1, CP, MYOC, TIPARP, SMG1, VPS4B, KIF3C, CSF2RA, AFF1, PTPRS, SRSF3, MESP2, NALCN, MYO7A, FCHSD2, ABCB6, AHCTF1, SPAST, STAG2, FBLN5

Column: 41467_2019_10307_MOESM8_ESM.xlsx-D458D1_indel-Unnamed_228
Caption: BET-bromodomain containing genes, rescue genes, or their associated pathways (Supplementary Data Files 6 and **7**)  Supplementary Data 7
Genes (85): DDB1, TIPARP, RBM41, NOX4, NABP1, MYH15, USP32, ERAP1, SCAMP3, DARS2, WDFY1, TBX2, KIF3C, FCHSD2, VPS4B, GREB1, DDX60, EWSR1, RPL13A, TLR9, PCMTD1, DGAT1, BUB1B, ZNF778, DCTN3, MX1, AFF1, ME1, PRIMPOL, AHCTF1, PDGFRB, LAMB1, DNAAF3, UGGT2, UBXN7, GARIN1B, MYLK, STXBP4, SRSF3, DAAM2, MYO7A, SENP2, ATG12, CP, SMG1, CDC27, CMPK2, ZNF804A, GMEB1, PAX6, DOCK1, MOCOS, RNF145, STAG2, PKHD1L1, POTEB, UBQLN1, FANCD2, ATP9B, SPAST, PABPC1, CDADC1, ZBTB11, GDAP2, MYOC, GATAD2B, PNISR, RNF185, ITSN1, CSF2RA, ETF1, MPHOSPH8, NALCN, CXorf66, ATXN1, CAMSAP2, ZNFX1, KRTAP4-3, ABCA8, TBC1D4, CGA, ARHGDIG, ABCB6, GULP1, MYO3B

Column: 41467_2019_10307_MOESM8_ESM.xlsx-D458D1_indel-Unnamed_229
Caption: BET-bromodomain containing genes, rescue genes, or their associated pathways (Supplementary Data Files 6 and **7**)  Supplementary Data 7
Genes (93): SCAMP3, GULP1, DCTN3, DGAT1, SENP2, ABCB6, SRSF3, LAMB1, PABPC1, RBM41, ATP9B, OTUD7B, GREB1, DDX60, CDC27, CAMSAP2, ATG12, WDFY1, CP, TBC1D4, CGA, ZBTB11, MPHOSPH8, PTPRS, ARHGDIG, KRTAP4-3, MMP12, FCHSD2, SMG1, MYOC, ABCA8, UBQLN1, PDGFRB, ZNFX1, GATAD2B, DDB1, GARIN1B, POTEB, ATXN1, MESP2, MYO3B, ZNF804A, STAG2, AFF1, RNF185, RNF145, TLR9, MYO7A, DARS2, RPL13A, PAX6, UGGT2, FBLN5, BUB1B, USP32, TIPARP, UBXN7, MOCOS, RFX1, NOX4, MYH15, STXBP4, MX1, CXorf66, PKHD1L1, DAAM2, PCMTD1, ITSN1, EWSR1, CMPK2, ERAP1, KIF3C, PNISR, ZNF778, CSF2RA, SPAST, CCDC9, PRIMPOL, ETF1, GDAP2, DNAAF3, NALCN, FANCD2, NABP1, DOCK1, GMEB1, AHCTF1, TBX2, NBPF6, MYLK, VPS4B, ME1, CDADC1

Column: 41467_2019_10307_MOESM8_ESM.xlsx-D458D1_indel-Unnamed_238
Caption: BET-bromodomain containing genes, rescue genes, or their associated pathways (Supplementary Data Files 6 and **7**)  Supplementary Data 7
Genes (20): GARIN1B, POTEB, PDGFRB, NABP1, SPAST, ATG12, MYOC, FCHSD2, ATXN1, UBXN7, PRIMPOL, ZNF804A, CSF2RA, CAMSAP2, SCAMP3, RPL13A, SRSF3, NALCN, OTUD7B, UGGT2

Column: 41467_2019_10307_MOESM8_ESM.xlsx-D425J3_SNP-Hugo_Symbol
Caption: BET-bromodomain containing genes, rescue genes, or their associated pathways (Supplementary Data Files 6 and **7**)  Supplementary Data 7
Genes (143): RAPGEF1, SLC33A2, CDK11A, MYOCD, KIF5C, SNTB1, ARHGAP23, FBLN5, GLI2, ARHGAP39, MAPK10, ESYT3, PLEKHA2, CDH6, GLYATL1, C4orf36, SPATA25, DYNC1H1, PLEC, ANO3, SDK2, DISP3, IQGAP2, FRAS1, MYO9A, PHB2, LVRN, ATP8A2, CLTB, SPDYA, MYO18B, CLTCL1, ANKRD31, SRGAP2, TPTE, DNAH8, PGAP1, ZBTB32, TRAF3IP2, UBN2, BEND6, SOX11, PATJ, OTOA, MUC4, GLRA2, IZUMO3, NALCN, PRB2, PDE2A, LRRD1, NBPF1, POTEH, EPHX4, MRPS12, UBE2U, ATP2C1, MYO1G, ZHX1, PCNT, ZNF469, VPS13B, MT-ND2, COL27A1, DCTN4, ZNF566, EML5, FAT3, PTK2, RPL36A, BANF2, CLIC6, CC2D1A, NOP56, FHDC1, RB1, NPIPA1, RBBP8, KIF27, C5, TRAPPC11, SDHA, SERPINA7, AGAP6, SLC9A3, EDNRB, PTPRM, TENM1, OAS2, EIF2A, EIF4EBP3, FCGBP, TRIM46, CD99L2, ATP10A, CFAP210, TRIM40, KIF2B, ROR2, ATR, ANKRD36, RAB17, BLTP1, OOEP, APOB, SCN7A, TIMELESS, FAM171B, PHF20, ESR1, RAB14, CHRNA4, BUB1B, ABR, CDH11, GLT6D1, MISP, ACSM5, VANGL2, NBPF14, ZIM3, APOC2, PI4KA, KDM3B, ZFHX4, GPCPD1, SULT1A1, COL17A1, PDHA2, ARRDC4, ZNHIT3, MUC16, AFF3, TAS2R19, PDLIM7, RGPD3, DAG1, SLC4A10, GBP2, ABI3BP, BLM, EPN1, HSF2BP

Column: 41467_2019_10307_MOESM8_ESM.xlsx-D425J3_SNP-i_HGNC_Ensembl_Gene_ID
Caption: BET-bromodomain containing genes, rescue genes, or their associated pathways (Supplementary Data Files 6 and **7**)  Supplementary Data 7
Genes (125): ABR, CD99L2, BANF2, CLIC6, EIF2A, CFAP210, ZHX1, PTK2, MUC4, MYO1G, RAPGEF1, OOEP, PDLIM7, EIF4EBP3, ESR1, SNTB1, CDH11, CHRNA4, ARRDC4, PDHA2, MYOCD, AGAP6, ZFHX4, C4orf36, SPATA25, NPIPA1, DAG1, CLTCL1, TENM1, KIF5C, APOC2, OTOA, PDE2A, ATP8A2, NBPF1, CDK11A, EPN1, FAM171B, BEND6, IZUMO3, KIF27, HSF2BP, SERPINA7, PTPRM, KIF2B, EDNRB, DCTN4, RGPD3, COL27A1, PLEC, PI4KA, IQGAP2, GLYATL1, PHB2, ARHGAP39, CDH6, RAB14, SOX11, NOP56, FHDC1, RPL36A, ANKRD36, MYO18B, SULT1A1, ANKRD31, MRPS12, ABI3BP, RB1, GLT6D1, VPS13B, SDK2, MYO9A, BLTP1, UBE2U, ZBTB32, ANO3, ATP2C1, DISP3, AFF3, SLC9A3, VANGL2, C5, GLI2, TRAPPC11, UBN2, FRAS1, GLRA2, CLTB, TRAF3IP2, EPHX4, MISP, MAPK10, GPCPD1, PRB2, ATP10A, TIMELESS, ATR, TRIM46, SPDYA, APOB, POTEH, PATJ, KDM3B, SCN7A, ESYT3, PGAP1, SDHA, DNAH8, PCNT, BLM, COL17A1, BUB1B, ROR2, NALCN, FAT3, GBP2, TRIM40, RAB17, SLC4A10, ACSM5, LRRD1, RBBP8, SLC33A2, TAS2R19, PHF20

Column: 41467_2019_10307_MOESM8_ESM.xlsx-D425J3_SNP-i_HGNC_Ensembl_ID_supplied_by_Ensembl
Caption: BET-bromodomain containing genes, rescue genes, or their associated pathways (Supplementary Data Files 6 and **7**)  Supplementary Data 7
Genes (139): PGAP1, APOC2, PI4KA, MAPK10, TRIM40, LRRD1, POTEH, ANO3, DISP3, PATJ, NPIPA1, RGPD3, BANF2, GLRA2, SDHA, MRPS12, OOEP, EPN1, ATP2C1, EPHX4, TRAF3IP2, ZNHIT3, CDH11, CLTB, CLTCL1, PDLIM7, KDM3B, ZFHX4, KIF5C, NBPF1, ZHX1, ATR, PDHA2, SLC33A2, SCN7A, DNAH8, C4orf36, FBLN5, FHDC1, TENM1, HSF2BP, TPTE, COL27A1, GBP2, MUC4, SPATA25, ARHGAP39, COL17A1, PLEC, SULT1A1, VANGL2, BLTP1, ESYT3, MYOCD, ABR, DYNC1H1, DAG1, TRIM46, GLYATL1, PHB2, TAS2R19, MYO18B, ESR1, SNTB1, PRB2, EIF2A, FCGBP, OAS2, TRAPPC11, FAT3, RPL36A, ANKRD31, PLEKHA2, AFF3, RAB17, FRAS1, AGAP6, ANKRD36, TIMELESS, C5, EML5, PDE2A, PTPRM, CLIC6, EIF4EBP3, MISP, VPS13B, NOP56, NALCN, OTOA, SRGAP2, ZBTB32, GLT6D1, ABI3BP, MUC16, PCNT, EDNRB, BEND6, UBN2, CC2D1A, KIF2B, ROR2, CFAP210, RBBP8, DCTN4, ATP8A2, GLI2, MYO9A, CDH6, RB1, ATP10A, MYO1G, UBE2U, SOX11, FAM171B, RAPGEF1, KIF27, RAB14, ZIM3, ACSM5, SDK2, APOB, ARHGAP23, CDK11A, CD99L2, ARRDC4, SERPINA7, PTK2, BUB1B, SLC4A10, IZUMO3, IQGAP2, ZNF469, CHRNA4, PHF20, GPCPD1, BLM, SPDYA, SLC9A3

Column: 41467_2019_10307_MOESM8_ESM.xlsx-D425J3_SNP-i_HGNC_Previous_Symbols
Caption: BET-bromodomain containing genes, rescue genes, or their associated pathways (Supplementary Data Files 6 and **7**)  Supplementary Data 7
Genes (43): ATP10A, OOEP, NALCN, SERPINA7, ZNHIT3, ESYT3, ESR1, MAPK10, PI4KA, AGAP6, PTPRM, FAM171B, MISP, CD99L2, SPDYA, RPL36A, AFF3, CLIC6, EPHX4, SPATA25, PCNT, OTOA, RB1, SNTB1, MRPS12, RBBP8, COL17A1, GLRA2, IZUMO3, BEND6, SLC9A3, PHF20, CLTCL1, NOP56, PDHA2, SCN7A, BANF2, CFAP210, ATP2C1, TRAPPC11, GLT6D1, SRGAP2, MT-ND2

Column: 41467_2019_10307_MOESM8_ESM.xlsx-D425J3_SNP-i_dbNSFP_Ensembl_geneid
Caption: BET-bromodomain containing genes, rescue genes, or their associated pathways (Supplementary Data Files 6 and **7**)  Supplementary Data 7
Genes (39): FHDC1, KIF2B, TAS2R19, TRIM46, TRIM40, BANF2, DAG1, KIF5C, CLTB, SRA1, CHRNA4, ABR, TRAPPC11, RAB14, CDH11, GBP2, PRB2, SERPINA7, LRRD1, CDK11A, CD99L2, CFAP210, ZNF469, ZIM3, MUC4, PHF20, PDHA2, CLIC6, EIF2A, NALCN, SCN7A, ANKRD31, ZFHX4, RAPGEF1, PGAP1, ROR2, EPN1, PLEC, PDE2A

Column: 41467_2019_10307_MOESM8_ESM.xlsx-D425J3_SNP-i_dbNSFP_genename
Caption: BET-bromodomain containing genes, rescue genes, or their associated pathways (Supplementary Data Files 6 and **7**)  Supplementary Data 7
Genes (40): EPN1, FHDC1, BANF2, RAB14, PGAP1, ROR2, LRRD1, TRIM40, EIF2A, ABR, SERPINA7, ZIM3, CHRNA4, CDK11A, KIF5C, ANKRD31, NALCN, PRB2, KIF2B, GBP2, SCN7A, MUC4, SRGAP2, CDH11, PDE2A, PLEC, CLIC6, PDHA2, ZNF469, SRA1, RAPGEF1, TRIM46, CFAP210, TAS2R19, DAG1, PHF20, CD99L2, CLTB, ZFHX4, TRAPPC11

Column: 41467_2019_10307_MOESM8_ESM.xlsx-D458J3_indel-version_2_4
Caption: BET-bromodomain containing genes, rescue genes, or their associated pathways (Supplementary Data Files 6 and **7**)  Supplementary Data 7
Genes (163): SEC31A, RNF152, TMEM181, PDE4DIP, KLHL10, PRKAR2B, DMTN, HDAC3, OAS3, PPL, ZDHHC13, CHD8, CLUH, RCL1, IL2RB, RBFOX3, IRAK3, TEX14, GRIA4, CLEC18B, ZMYM5, ABCA7, TEX22, TONSL, PDCD4, C2, FOXK2, MIX23, MROH2A, EXOC4, ATG7, KCNJ9, VEPH1, BPIFC, IMPA2, KNTC1, RPS6KA2, TACR3, CRACDL, DNAH6, HLA-DPA1, NICN1, RP1, STX7, PDE11A, PAM, PRRC2C, ARHGAP12, MMP12, QTGAL, OAT, AGO3, ZNF487, MPHOSPH8, CMYA5, TBL1XR1, HTR4, GOLGA8N, PSMB5, ABCA2, CDNF, AP1S3, HMGB2, POLE, PCM1, NACA, ACAP2, MAP1B, RPTOR, MACROD2, KCNT1, CFAP46, LAMA5, PRMT9, ENOSF1, PRPF3, ATR, GREM2, TEX29, RABEPK, HLCS, DCHS2, PIEZO1, SSR2, YME1L1, HPD, ABCB10, MRC1, NBN, ANKRD42, NONO, CCAR1, CTTNBP2NL, FZD4, ATP8B1, LGALS4, PRIM2, ECPAS, NUB1, HLA-E, SLC30A9, PRKCA, RPL3, TMEM65, TDRKH, ANKRD36C, CHLSN, TIMELESS, AKAP9, APBB1IP, AGBL4, ZDHHC20, TRPV5, STAC3, HUWE1, FBLIM1, CTCF, NUCB1, TIAM2, DSC1, GFRA1, STX1B, WASHC5, ANKHD1, JARID2, ANKRD27, UBR4, TMEM184A, AKAP19, RPL27A, USB1, SPATS2, ATP11B, SLC35F3, MROH1, MEAF6, NCKIPSD, ELAPOR1, WHR1, MRPS23, SERINC2, DEPTOR, ERBB4, BAIAP2L1, ARHGEF12, PARN, DENND4C, GABRP, IL31, LPAR3, SRP68, TAB2, NPEPPS, GHR, TYW2, ARMCX4, SLC9B1, OBSCN, YPEL1, AIFM2, ANK2, UBE3C, CTNNA2

Column: 41467_2019_10307_MOESM8_ESM.xlsx-D458J3_indel-Unnamed_70
Caption: BET-bromodomain containing genes, rescue genes, or their associated pathways (Supplementary Data Files 6 and **7**)  Supplementary Data 7
Genes (5): BCL6, TFE3, BRAF, KMT2A, PDGFRB

Column: 41467_2019_10307_MOESM8_ESM.xlsx-D458J3_indel-Unnamed_228
Caption: BET-bromodomain containing genes, rescue genes, or their associated pathways (Supplementary Data Files 6 and **7**)  Supplementary Data 7
Genes (147): KCNJ9, GHR, HMGB2, AGBL4, KLHL10, AIFM2, MACROD2, DMTN, SRP68, STX7, NCKIPSD, IL2RB, LGALS4, IL31, RCL1, RNF152, JARID2, TONSL, ABCB10, CMYA5, NBN, IRAK3, SLC30A9, AKAP19, TIMELESS, SEC31A, ZDHHC20, RABEPK, GRIA4, IMPA2, CCAR1, NONO, ARHGEF12, PARN, EXOC4, TMEM184A, ACAP2, ANKRD42, MEAF6, NICN1, AGO3, CDNF, TEX22, ENOSF1, PRKAR2B, CRACDL, PDE11A, YPEL1, CTCF, ZNF487, TMEM65, USB1, MROH2A, ELAPOR1, SSR2, HLA-DPA1, HLCS, GOLGA8N, APBB1IP, POLE, NUCB1, NPEPPS, TYW2, TRPV5, RBFOX3, WHR1, OAT, GREM2, HLA-E, SLC35F3, STAC3, TBL1XR1, ANK2, TACR3, ZMYM5, HPD, CLUH, ARMCX4, TAB2, WASHC5, ANKHD1, CTNNA2, PDCD4, ATG7, DENND4C, PIEZO1, ABCA7, MAP1B, TMEM181, GFRA1, SERINC2, VEPH1, UBE3C, RPS6KA2, ATP11B, HUWE1, C2, PRIM2, MPHOSPH8, ARHGAP12, ECPAS, SLC9B1, HTR4, AP1S3, ABCA2, MIX23, ATR, TDRKH, LAMA5, QTGAL, DEPTOR, NUB1, RPL3, PDE4DIP, FOXK2, FBLIM1, LPAR3, PSMB5, BPIFC, ANKRD36C, BAIAP2L1, CTTNBP2NL, PRPF3, PRRC2C, PCM1, TIAM2, PPL, GABRP, YME1L1, ERBB4, TEX29, TEX14, KNTC1, HDAC3, DSC1, STX1B, KCNT1, MROH1, CHLSN, ATP8B1, AKAP9, ZDHHC13, PAM, OBSCN, NACA, DNAH6, UBR4

Column: 41467_2019_10307_MOESM8_ESM.xlsx-D458J3_indel-Unnamed_229
Caption: BET-bromodomain containing genes, rescue genes, or their associated pathways (Supplementary Data Files 6 and **7**)  Supplementary Data 7
Genes (160): PIEZO1, HLCS, NUCB1, LPAR3, GRIA4, SLC9B1, PPL, FOXK2, TEX14, ECPAS, CLEC18B, TIAM2, VEPH1, HDAC3, AP1S3, OAT, GHR, WASHC5, PSMB5, WHR1, AIFM2, TDRKH, DNAH6, ANKRD27, RPL3, PDCD4, LGALS4, C2, TMEM65, PAM, TBL1XR1, GREM2, MIX23, ATR, CCAR1, NICN1, HPD, TONSL, MROH2A, PRPF3, GFRA1, JARID2, AKAP9, ELAPOR1, STAC3, UBE3C, AGO3, DSC1, ARMCX4, LAMA5, RPTOR, ABCA2, NCKIPSD, RNF152, ERBB4, POLE, AKAP19, ZDHHC20, DEPTOR, PDE11A, TIMELESS, MACROD2, HUWE1, ATG7, NACA, ARHGAP12, SLC30A9, DENND4C, YPEL1, QTGAL, SSR2, NPEPPS, TEX22, RCL1, ABCA7, CTTNBP2NL, ARHGEF12, PRIM2, AGBL4, UBR4, SLC35F3, RBFOX3, SERINC2, YME1L1, USB1, TRPV5, ACAP2, DMTN, ABCB10, PARN, PRRC2C, PCM1, TAB2, PDE4DIP, MPHOSPH8, MMP12, TACR3, EXOC4, ANKRD36C, KLHL10, ANKRD42, CRACDL, MROH1, HLA-DPA1, NUB1, HLA-E, CHLSN, KNTC1, ZNF487, OBSCN, RPL27A, ATP11B, BPIFC, CHD8, IL31, ATP8B1, IRAK3, STX1B, NONO, HTR4, RP1, MRPS23, KCNJ9, PRKCA, CTNNA2, CMYA5, MEAF6, RABEPK, NBN, BAIAP2L1, RPS6KA2, FBLIM1, CTCF, OAS3, ANKHD1, TMEM184A, ENOSF1, STX7, APBB1IP, FZD4, ZMYM5, TYW2, ZDHHC13, SEC31A, TEX29, SRP68, CLUH, GABRP, MRC1, KCNT1, HMGB2, TMEM181, DCHS2, MAP1B, IMPA2, GOLGA8N, IL2RB, PRKAR2B, CDNF, ANK2

Column: 41467_2019_10307_MOESM8_ESM.xlsx-D458J3_indel-Unnamed_238
Caption: BET-bromodomain containing genes, rescue genes, or their associated pathways (Supplementary Data Files 6 and **7**)  Supplementary Data 7
Genes (45): CRACDL, ATG7, SLC9B1, DEPTOR, HMGB2, SEC31A, JARID2, ANK2, MACROD2, CMYA5, MRC1, SERINC2, TONSL, MROH1, USB1, ACAP2, PRKCA, ZMYM5, AIFM2, ABCA2, PRIM2, AGO3, CDNF, TEX29, UBR4, SLC30A9, MROH2A, HLA-DPA1, ARMCX4, CHD8, PIEZO1, PRPF3, TRPV5, IL2RB, LPAR3, BPIFC, MEAF6, WASHC5, PDE4DIP, GRIA4, DNAH6, TAB2, GFRA1, DMTN, EXOC4
